Gene lists read by software from the paper's tables and supplementary files (Rummagene). Names were converted to human gene symbols, whatever the organism studied; row order is not kept.

Genes (24): HLA-DMB, MMP8, CD69, CD177, HLA-DQB1, CSF2, CXCL8, CCL4, HLA-DOB, HLA-DPA1, HLA-DQA1, HLA-DRA, HLA-DMA, IL4R, CXCL10, CCL5, HLA-DOA, ARG1, TLR3, TLR7, CD84, CD83, HP, CXCL6
Column: v1.xml-Table_4-Day_7

Genes (21): HLA-DMB, IL1B, CD177, CCL5, HLA-DMA, CD14, CXCR3, MMP8, ARG1, HLA-DPA1, IL1R2, HLA-DOA, HLA-DQA1, CXCL10, TLR7, CD84, HP, HLA-DOB, IL4R, HLA-DRA, HLA-DQB1
Column: v1.xml-Table_4-Unnamed_3

Paper: PMC4310749
